Paper: PMC4417240
Source: Rummagene, which extracts columns of genes from supplementary tables. Genes are given as human symbols even where the study used another organism, and not in the table's order.

Column: 13287_2014_Article_422.nxml--Unnamed_1
Caption: the properties of PD-MSCPL with fibroblasts, PD-MSCFBS, UC-MSC and PSC. The pluripotent stem cell FN2.**1**  Comparative cell surface expression pattern of the different mesenchymal stem cells analyzed, fibroblasts and pluripotent stem cellsCD90CD73CD105CD166CD172alphaCD271Tra-1-60CD133CD309CD29CD49aCD49dCD49eCD49fCD51/61
Genes (10): KDR, ITGB1, ITGA6, NT5E, THY1, ALCAM, NGFR, ITGA5, ITGA1, PROM1
